Paper: PMC3575439
Source: Rummagene, which extracts columns of genes from supplementary tables. Genes are given as human symbols even where the study used another organism, and not in the table's order.

Column: pone.0056411.pdf-8-Gene
Genes (48): ACTN1, AKT3, BCL2, CACNA1B, CACNA1D, CACNA1H, CACNA1I, CACNA2D1, CACNA2D3, CACNB2, CACNG2, CAPN2, COL5A2, COL6A2, CREBBP, CSNK2A1, CTNNA2, CTNNA3, EP300, FARP2, FGF12, FGF14, FGF18, FGFR2, FGFR3, FLNB, FLT1, GSK3B, HRAS, IGF1R, ITGA9, ITGB1, ITGB5, KRAS, LAMA3, LAMB3, LMO7, MAP2K4, MAP2K5, MAP3K3, MAP3K5, MAP3K7, MAP4K4, MAPK14, MAPKAPK2, MAPKAPK5, MECOM, MKNK1

Column: pone.0056411.pdf-9-Gene
Genes (26): NF1, NFKB1, PAK5, PARD3, PARVA, PARVB, PDGFA, PIK3CB, PIK3R3, PIK3R5, PLA2G4A, PPP1R12A, PPP2CB, PPP3CB, PRKCA, PTK2, PTPRR, RELN, RPS6KA2, SOS2, SSX2IP, TCF7, TCF7L2, VAV3, XIAP, YES1

Column: pone.0056411.s008.xls-WRRh_Vs_XHh_and_WRRl_Vs_XHl-Gene
Caption: as IGF1R, MYH11, MYH15, MYH7B, MYLK2, FGF12, FGF14, FGF18, FGFR2, FGFR3, TGFBR1, and TGFBR2 (**Table S4**)  Differentially methylated genes related to chicken growth in both contrasts of WRRh Vs. XHh and WRRl Vs. XHl.(XLS)  Click here for additional data file
Genes (127): ACTN1, AKT3, AMOTL1, BCL2, BRAF, CACNA1B, CACNA1D, CACNA1H, CACNA1I, CACNA2D1, CACNA2D3, CACNB2, CACNG2, CACNG3, CAPN2, CASK, CCND3, CLDN10, COL4A1, COL5A2, COL6A2, CREBBP, CSNK2A1, CTNNA1, CTNNA2, CTNNA3, CTNND1, DUSP16, DUSP4, DUSP8, EGFR, EP300, EPB41L2, EXOC4, FARP2, FGF12, FGF14, FGF18, FGFR2, FGFR3, FLNB, FLT1, FYN, GSK3B, HCLS1, HRAS, IGF1R, ILK, ITGA9, ITGB1, ITGB5, JAM2, KRAS, LAMA2, LAMA3, LAMA4, LAMB1, LAMB3, LMO7, MAGI2, MAP2K4, MAP2K5, MAP3K2, MAP3K20, MAP3K3, MAP3K4, MAP3K5, MAP3K7, MAP4K4, MAPK14, MAPK8IP3, MAPKAPK2, MAPKAPK5, MECOM, MKNK1, MRAS, MYH11, MYH15, MYH7B, MYLK2, NF1, NFKB1, PAK1, PAK5, PARD3, PARD6A, PARD6G, PARVA, PARVB, PDGFA, PDGFB, PDGFRB, PIK3CB, PIK3R3, PIK3R5, PLA2G4A, PPP1CC, PPP1R12A, PPP2CB, PPP2R2C, PPP2R2D, PPP3CA, PPP3CB, PRKCA, PRKCH, PRKX, PTK2, PTPN1, PTPRB, PTPRR, RELN, ROCK1, ROCK2, RPS6KA2, RRAS2, SOS2, SSX2IP, TAB1, TCF7, TCF7L2, TGFBR1, TGFBR2, TNR, VAV3, WASL, XIAP, YES1

Column: pone.0056411.s007.xls-WRRh_Vs_WRRl_and_XHh_Vs_XHl-Gene
Caption: 5 pathways were observed in the contrasts within the two breeds (WRR and XH) (**Table S3**)  Differentially methylated genes related to chicken growth in both contrasts of WRRh Vs. WRRl and XHh Vs. XHl.(XLS)  Click here for additional data file
Genes (129): ACTN1, AKT3, ATF2, AXIN1, BAIAP2, BCL2, BTRC, CACNA1B, CACNA1D, CACNA1E, CACNA1G, CACNA1H, CACNA1I, CACNA2D1, CACNA2D3, CACNB2, CACNG2, CAMK2A, CAMK2D, CAPN2, CBLB, COL4A2, COL5A2, COL6A2, COL6A3, COMP, CREBBP, CSNK2A1, CTBP2, CTNNA2, CTNNA3, DAAM2, EP300, ERBB4, FARP2, FGF12, FGF13, FGF14, FGF18, FGFR1, FGFR2, FGFR3, FLNB, FLT1, FZD3, GAB1, GSK3B, HRAS, IGF1, IGF1R, ITGA11, ITGA9, ITGB1, ITGB5, ITGB6, KRAS, LAMA1, LAMA3, LAMB3, LAMB4, LMO7, LRP6, MAP2K4, MAP2K5, MAP3K14, MAP3K3, MAP3K5, MAP3K7, MAP4K4, MAPK1, MAPK14, MAPKAPK2, MAPKAPK5, MECOM, MKNK1, MTOR, MYL9, MYLK, NF1, NFATC2, NFKB1, NKD1, NRG1, NRG3, PAK5, PARD3, PARVA, PARVB, PDGFA, PIK3CB, PIK3R3, PIK3R5, PLA2G4A, PLCB1, PLCB4, PLCG2, PPP1R12A, PPP2CB, PPP2R5C, PPP2R5D, PPP2R5E, PPP3CB, PRICKLE1, PRKCA, PRKCB, PTK2, PTPRR, RAC2, RAPGEF2, RASGRP3, RELN, RPS6KA2, SMAD3, SOS2, SSX2IP, STK4, TAOK3, TBL1X, TCF7, TCF7L2, TLN1, VANGL1, VAV3, WNT7A, WNT7B, WNT9A, WNT9B, XIAP, YES1
